Source: Rummagene, which extracts columns of genes from supplementary tables. Genes are given as human symbols even where the study used another organism, and not in the table's order.

Genes (33): ADCY5, ADCY9, AP3S1, ARAF, BID, CALML6, CASP8, CDK2, CRKL, CXXC4, FGFR1, FYN, FZD2, FZR1, GABRB2, HLA-B, IL10, IL17A, IL3, IRF7, ITGA3, KIR2DL4, MAPK1, NCKAP1, NDUFV3, NTF4, OR14C36, PDCD1, PIK3R3, PPID, PPP1CB, RHOBTB2, TJAP1
Column: Data_Sheet_2.xlsx-Table_S9-Unnamed_102
Caption: of DEGs is shown in Supplementary Figure S1, and all DEGs are listed in **Supplementary Table S1**  Click here for additional data file

Genes (34): ADORA2A, ATP5F1C, ATP6V1E2, CALML6, CCL4L2, CDC26, CLDN19, CUL5, CYP4A22, DVL1, EP300, GMPS, H3C2, IL18, IL5, IRAK2, ITGA2B, MAPK3, MT-ND4, OR11H6, PIK3R2, PLCD1, PRKCI, RAP1B, RARB, RASA1, SDHD, SEMA5B, SLU7, SMC3, SPTAN1, SUMF1, ULBP1, VAV3
Column: Data_Sheet_2.xlsx-Table_S9-Unnamed_103
Caption: of DEGs is shown in Supplementary Figure S1, and all DEGs are listed in **Supplementary Table S1**  Click here for additional data file

Genes (32): ABI2, ADCY10, ANAPC13, BUD31, CLDN14, CXCR2, FGF14, FGF9, FOS, FOSL1, GABRB1, GRIN2C, HRAS, IL2RG, ITGA7, KEAP1, KIR2DS1, MCOLN1, MT-ND4, MT-ND4L, NPR2, NTF3, OR2T34, PKLR, PPP2R2A, PPP3CB, PRKCB, PTPRF, SDHB, SSB, TNFRSF9, XCR1
Column: Data_Sheet_2.xlsx-Table_S9-Unnamed_104
Caption: of DEGs is shown in Supplementary Figure S1, and all DEGs are listed in **Supplementary Table S1**  Click here for additional data file

Genes (31): ADCY7, AP1S1, AVPR1A, CLDN15, CTNNB1, CUL1, F2, FPR3, GRIN2D, H3C10, IL2RB, INSR, IRAK1, ITGA5, MT-ND4L, OR2T10, OSM, PCNA, PHF5A, PIK3CA, PIK3CG, POLR3K, PPP3CA, PTK2B, RARA, RPS6KA2, SDHC, SEMA3B, SH3GL3, SYVN1, ULBP2
Column: Data_Sheet_2.xlsx-Table_S9-Unnamed_105
Caption: of DEGs is shown in Supplementary Figure S1, and all DEGs are listed in **Supplementary Table S1**  Click here for additional data file

Genes (30): AVPR1B, CBLB, CD226, CDC42, CLDN9, COL5A1, CXCR1, F2R, FGF8, FPR2, GDF5, GSK3B, H3C15, HEXA, KIR2DL2, MT-ND2, OR2T8, POLR1B, PPP2R2B, PPP2R5A, PRKCA, PRKN, RAP1A, RPS6KA3, SOS1, SRSF10, TFAM, TTK, VAV3, WNT10A
Column: Data_Sheet_2.xlsx-Table_S9-Unnamed_106
Caption: of DEGs is shown in Supplementary Figure S1, and all DEGs are listed in **Supplementary Table S1**  Click here for additional data file

Genes (32): ARHGEF6, CACNA1C, CCNE2, CD99, COL4A6, COX6B2, FGF17, FGF7, FPR1, H3C12, HAP1, IL15RA, KIR2DL3, MSN, MT-ND2, NPC1, OR2T3, OSM, PIK3R1, PIK3R3, PKMYT1, PLCB2, PLCB3, PNP, ROCK2, RPS6, RRAS, SEMA3E, SKP2, SRSF6, TSG101, WNT4
Column: Data_Sheet_2.xlsx-Table_S9-Unnamed_107
Caption: of DEGs is shown in Supplementary Figure S1, and all DEGs are listed in **Supplementary Table S1**  Click here for additional data file

Genes (32): ADORA2B, CBL, CCNB2, CDK2, CLDN11, CLDN22, COX6B2, COX7B, DPYSL2, FGF16, FGF6, H2BW2, HLA-A, IL15, ITGA9, MT-ND3, NOS1, NPR1, OR2W3, PDGFRB, PIAS2, PIK3CB, PIK3R2, PLCB4, PPP1R3D, RAP1B, RRM2B, SLC17A5, SMAD3, SNRPA, SOS2, TNFRSF10A
Column: Data_Sheet_2.xlsx-Table_S9-Unnamed_108
Caption: of DEGs is shown in Supplementary Figure S1, and all DEGs are listed in **Supplementary Table S1**  Click here for additional data file

Genes (31): ADCY8, ADRA1D, CACNA1F, CDC26, CNTNAP2, COL2A1, COX4I2, COX7A1, CUL7, CXCL13, ERBB4, FGF10, FGF5, H2AB1, HTR4, IFNG, IL15RA, IRAK3, ITGAL, LIMK2, MAPK1, OR6V1, PDE1A, PIK3CD, PPA1, PPP2CB, PPP2R5E, RBM8A, SCARB2, TCF7, TNNC2
Column: Data_Sheet_2.xlsx-Table_S9-Unnamed_109
Caption: of DEGs is shown in Supplementary Figure S1, and all DEGs are listed in **Supplementary Table S1**  Click here for additional data file

Genes (31): ADRA1B, CACNA1S, COL3A1, COX7A2, CUL1, CXCL10, E2F5, GRB2, H3-5, HRAS, HSPA1L, HTR5A, HYAL1, IFNGR1, IFNGR2, ITGAM, LIMK1, LTB, MAD2L2, MPZ, MT-ND1, MT-ND3, MTOR, NCF1, OR6Q1, POLR2J2, PPP2CA, RYR2, SMAD4, SRSF7, TP53
Column: Data_Sheet_2.xlsx-Table_S9-Unnamed_110
Caption: of DEGs is shown in Supplementary Figure S1, and all DEGs are listed in **Supplementary Table S1**  Click here for additional data file

Genes (31): ABLIM1, ADRA1A, CDK4, CLN5, COL4A1, COX4I2, COX6C, COX7B2, CTNNA3, FBXW7, FGF11, FGF3, H2AC20, HPRT1, HSPA1B, HTR6, IL15, ITGAD, MAPK8, MPZL1, OR9I1, PIK3CA, PLCB1, PPP2R1A, PPP2R5D, RAC1, RYR3, SNCA, SNRPA1, TNFRSF10D, TNFRSF25
Column: Data_Sheet_2.xlsx-Table_S9-Unnamed_111
Caption: of DEGs is shown in Supplementary Figure S1, and all DEGs are listed in **Supplementary Table S1**  Click here for additional data file

Genes (30): ADCY9, CASP3, CLDN7, CTSA, CUL2, ERBB3, FGF12, FGF4, GART, GRM1, HNRNPM, HTR7, IFNG, ITGAE, KCNMB4, LTBR, MT-ND1, NDUFB10, NOX3, OR13C2, PARVB, PCK2, PIK3CB, POLR2J2, PPP2R5C, PTPRC, ROCK2, SYK, TCF7L2, WEE1
Column: Data_Sheet_2.xlsx-Table_S9-Unnamed_112
Caption: of DEGs is shown in Supplementary Figure S1, and all DEGs are listed in **Supplementary Table S1**  Click here for additional data file

Genes (31): ADCY6, ATP5F1B, ATP5MG, COL4A2, CUL3, E2F4, FGF13, H2AB2, HSPA2, HTR2A, IFNB1, IFNGR1, IL22RA1, KITLG, MYL12B, NDUFS8, NECTIN3, OR1G1, PAK4, PAPSS1, PCK1, PIK3CD, PLA2G2C, PPID, PPP2R5B, RAPGEF4, SEMA7A, SMAD2, SNRPB, TNFRSF1A, TPP1
Column: Data_Sheet_2.xlsx-Table_S9-Unnamed_113
Caption: of DEGs is shown in Supplementary Figure S1, and all DEGs are listed in **Supplementary Table S1**  Click here for additional data file

Genes (30): ARHGEF1, ATP6V0E1, BRAF, CD40LG, CHUK, CLTA, CYBA, E2F3, EPHA1, FGF1, GAB1, GALR3, GRIN1, GSK3B, H2AJ, IFNB1, ITGA4, ITGA8, MICB, NDUFC1, OR3A3, PAPSS2, PHKG1, PLA2G1B, PPP2R1B, RAB11FIP4, TRA2B, UBE3B, UQCRB, WNT1
Column: Data_Sheet_2.xlsx-Table_S9-Unnamed_114
Caption: of DEGs is shown in Supplementary Figure S1, and all DEGs are listed in **Supplementary Table S1**  Click here for additional data file

Genes (31): ARAF, CALML6, CBLB, CD40, CLTB, COL4A4, COX6A2, CUL4A, FASLG, HTR1F, IFNAR1, ITGA3, MAPK8, MRAS, MYLK3, NCAM2, NDUFA11, NDUFC2, NT5M, NTN4, OR1Q1, PHKG2, PIK3CG, PTCH2, RAF1, RPS6KA1, SH3GL1, SNRPB2, SNRPD3, SOD1, TP53
Column: Data_Sheet_2.xlsx-Table_S9-Unnamed_115
Caption: of DEGs is shown in Supplementary Figure S1, and all DEGs are listed in **Supplementary Table S1**  Click here for additional data file

Genes (28): ADCY4, CALML6, CBL, CLDN4, CLN3, CUL4B, E2F2, EP300, EPHA5, EPS15, FGF2, GRIN2B, HTR2C, IFNAR2, ITGA2B, MAPK3, MAPKAPK3, NCAM1, NDUFB10, NDUFS1, OR13A1, PRKCB, PRKCG, PUF60, SHC2, TNFRSF10B, VAV1, VAV3
Column: Data_Sheet_2.xlsx-Table_S9-Unnamed_116
Caption: of DEGs is shown in Supplementary Figure S1, and all DEGs are listed in **Supplementary Table S1**  Click here for additional data file

Genes (29): ADCY7, ANAPC2, APC2, ATF4, CD58, CLTC, COX6A1, COX6B1, CYBB, DNM1L, EIF4E1B, EPHA7, EXOC4, FGF21, GHR, GUCY2D, IFNAR1, IFNG, IKBKG, IL21, IMPDH1, NDUFS8, NDUFV2, OPRL1, ORC1, PDE1A, PDPK1, SRSF5, WNT7A
Column: Data_Sheet_2.xlsx-Table_S9-Unnamed_117
Caption: of DEGs is shown in Supplementary Figure S1, and all DEGs are listed in **Supplementary Table S1**  Click here for additional data file

Genes (29): ACP2, BAD, CLDN3, CXCL1, EPHA3, ERBB4, FANCL, FBP2, GIPR, GSK3B, H2BC13, HRAS, HSPA1A, IL18RAP, IL20RB, IMPDH2, IRS1, ITGA7, ITGB3, NDUFB6, NDUFC1, NEGR1, OR5H6, ORC2, PIK3R1, SNRNP70, SOD2, TNFRSF10C, UQCRH
Column: Data_Sheet_2.xlsx-Table_S9-Unnamed_118
Caption: of DEGs is shown in Supplementary Figure S1, and all DEGs are listed in **Supplementary Table S1**  Click here for additional data file

Genes (28): ANAPC4, ATP5F1C, CACNA1A, CACNG2, CCNE2, CLDN11, CXCL9, EPHA2, GAA, HTR2B, IFNAR2, IL2RA, ITGA5, ITGB4, LIPE, MAPK9, NDUFC2, NDUFS4, OR6F1, PCBP1, PIK3R2, POLR3H, RAB3B, SHC1, TFRC, UQCRFS1, WNT7B, ZNF274
Column: Data_Sheet_2.xlsx-Table_S9-Unnamed_119
Caption: of DEGs is shown in Supplementary Figure S1, and all DEGs are listed in **Supplementary Table S1**  Click here for additional data file

Genes (26): ACP5, ACTB, CDK6, EPHA4, FGF23, GRIN1, H2BC9, IL17RA, IL22RA1, MAPK10, MICA, MKNK2, MYH14, NDUFB7, NDUFS1, NTRK2, OPRM1, OR2M5, PLCB3, POLR2J3, PPIL1, PSEN1, SH3GL2, SMURF2, UQCRC2, VASP
Column: Data_Sheet_2.xlsx-Table_S9-Unnamed_120
Caption: of DEGs is shown in Supplementary Figure S1, and all DEGs are listed in **Supplementary Table S1**  Click here for additional data file

Genes (28): BAX, CACNG3, CDC23, EIF4E2, GALR2, GH1, GRIN2A, H2BC17, IL20RA, ITGB5, NAGA, NDUFV1, NDUFV2, OR8D2, ORC4, PDGFRB, PIK3CG, PIK3R3, PLCB4, POLR1A, SDC3, SEMA4G, SF3B6, SMAP1, TJP1, UQCRC1, WNT3A, WNT8A
Column: Data_Sheet_2.xlsx-Table_S9-Unnamed_121
Caption: of DEGs is shown in Supplementary Figure S1, and all DEGs are listed in **Supplementary Table S1**  Click here for additional data file

Genes (27): ADCY5, ARAF, CBLB, CCNB2, CLDN7, COX7B2, ERBB2, IL2, IRS4, LIF, MAP2K2, MAPK1, MKNK2, NAGLU, NCR3, NDUFB6, NDUFB8, OPRD1, OR4C16, PIP4K2B, POLR3B, PPP3CB, RAB11FIP2, SHC4, SRC, SRSF4, WNT8B
Column: Data_Sheet_2.xlsx-Table_S9-Unnamed_122
Caption: of DEGs is shown in Supplementary Figure S1, and all DEGs are listed in **Supplementary Table S1**  Click here for additional data file

Genes (27): CASP3, CBL, CD244, CDK7, CLDN4, CXCR5, ERBB3, FES, FGF18, FGFR2, GH2, GUCY1B1, H2BC14, IL6R, ITGB6, MECOM, NDUFB3, NDUFS4, NDUFS6, NTRK1, OPRK1, OR4C11, PTEN, SRSF3, TRIP10, WASF2, WNT2
Column: Data_Sheet_2.xlsx-Table_S9-Unnamed_123
Caption: of DEGs is shown in Supplementary Figure S1, and all DEGs are listed in **Supplementary Table S1**  Click here for additional data file

Genes (26): BRAF, CCL27, CHRNA7, DOCK1, GABRA5, GUCA1C, H2BC15, KDR, LIFR, MAD2L2, MYH7B, NDUFB1, NDUFB7, NDUFB9, NOS2, PIK3R1, PIK3R3, PKLR, PPP1R3B, PPP3CA, PPP3CB, PTPRM, REST, SNRPD1, STK4, WNT3
Column: Data_Sheet_2.xlsx-Table_S9-Unnamed_124
Caption: of DEGs is shown in Supplementary Figure S1, and all DEGs are listed in **Supplementary Table S1**  Click here for additional data file

Genes (26): BAX, CDK5, CLDN3, CRLF2, GABRA6, GUCY2C, HCLS1, IL18R1, ITGB7, KIT, NDUFB2, NDUFS5, NDUFV1, NEDD4, NOS3, OR1E1, ORC5, PIK3R2, PIK3R3, PPP3CA, SLC9A1, STK3, THOC2, UQCRB, WAS, WNT5A
Column: Data_Sheet_2.xlsx-Table_S9-Unnamed_125
Caption: of DEGs is shown in Supplementary Figure S1, and all DEGs are listed in **Supplementary Table S1**  Click here for additional data file

Genes (26): AVPR2, CACNA1D, CALML6, CDK4, DIAPH3, ENTPD4, FGFR4, HDAC1, IFNK, ITGA6, ITGAV, ITPR1, MAP2K1, MAPK8IP1, NDUFB8, NDUFS2, OR1E2, PIK3CA, POLR2J3, PREX1, RGS3, SNRPC, SOCS4, TNFSF4, TRIM32, WNT6
Column: Data_Sheet_2.xlsx-Table_S9-Unnamed_126
Caption: of DEGs is shown in Supplementary Figure S1, and all DEGs are listed in **Supplementary Table S1**  Click here for additional data file

Genes (27): AMOTL1, CD40LG, CNTN2, COX6A2, CTNNB1, FGFR2, FYN, FZR1, GABRA3, GIT2, GRIN2C, HDAC2, ITGB1, MOS, NDUFA10, NDUFB4, NDUFS6, NTRK3, OR1D4, PIK3CA, PIK3CB, PKM, PPIE, RHOA, SPRY2, TNFRSF4, VAV1
Column: Data_Sheet_2.xlsx-Table_S9-Unnamed_127
Caption: of DEGs is shown in Supplementary Figure S1, and all DEGs are listed in **Supplementary Table S1**  Click here for additional data file

Genes (26): AKT3, CACNA1E, CCNH, CD40, CD40LG, CLDN14, CREB5, CX3CR1, CXCR4, DNM1, EPHA6, FAS, FZD3, GABRA4, GUCY1A1, IL6ST, ITPR2, NDUFB9, NDUFS3, OR1D5, PIK3CB, PPP2CB, RAP1A, SRSF2, TRIP12, WASF1
Column: Data_Sheet_2.xlsx-Table_S9-Unnamed_128
Caption: of DEGs is shown in Supplementary Figure S1, and all DEGs are listed in **Supplementary Table S1**  Click here for additional data file

Genes (25): AVPR1A, CCL3L3, CCNB3, CLDN9, CNTNAP1, COX6A1, CXCR2, FGFR3, GRIN2D, GUK1, ITGB3, KIT, MAPT, NDUFAB1, NDUFB5, NDUFS5, NTN3, OR1A1, PIK3CD, PPP2CA, SNRPB, SPRY1, SRSF1, UBE2F, VAV2
Column: Data_Sheet_2.xlsx-Table_S9-Unnamed_129
Caption: of DEGs is shown in Supplementary Figure S1, and all DEGs are listed in **Supplementary Table S1**  Click here for additional data file

Genes (22): ANAPC13, CD40, CHRM5, GABRA1, GNG8, GUCY2F, H2AC13, IL7, LDLRAP1, NDUFS2, OR5F1, PARK7, PDGFRB, PIKFYVE, PPP2R1A, PPP2R2C, PSEN2, RAP1B, RB1, SHC2, SPP1, UQCRH
Column: Data_Sheet_2.xlsx-Table_S9-Unnamed_130
Caption: of DEGs is shown in Supplementary Figure S1, and all DEGs are listed in **Supplementary Table S1**  Click here for additional data file

Genes (23): ADK, AVPR1B, CACNA1B, CASP3, COL1A1, CTNNA3, CXCR1, CYC1, EDA, FASLG, FBXO2, G6PC1, GLG1, GSK3B, H3C13, ITGB4, NDUFB4, OR5AP2, PPP3CB, RET, STAM2, TBL1X, UQCRFS1
Column: Data_Sheet_2.xlsx-Table_S9-Unnamed_131
Caption: of DEGs is shown in Supplementary Figure S1, and all DEGs are listed in **Supplementary Table S1**  Click here for additional data file

Genes (23): CCL28, CCR5, CDH15, COL1A2, CXCL14, EPB41L2, FGFR3, FYN, GABRA2, GHR, GPR37, H2AC18, HERC4, ITGB5, ITPA, NDUFS3, NOS2, OR10H4, PPP2R1B, PPP3CA, PSEN1, SREBF1, UQCRC2
Column: Data_Sheet_2.xlsx-Table_S9-Unnamed_132
Caption: of DEGs is shown in Supplementary Figure S1, and all DEGs are listed in **Supplementary Table S1**  Click here for additional data file

Genes (23): CACNA1C, CACNA1H, CLDN14, DOCK1, EPB41L1, H2AC17, HRH2, IFNL3, IL1A, IRS1, NDUFA9, NDUFB5, OR8D1, PIAS2, PIK3CG, POLR1C, PRKCD, PRKCZ, ROCK2, SLC6A3, TLN2, UQCRC1, WWP2
Column: Data_Sheet_2.xlsx-Table_S9-Unnamed_133
Caption: of DEGs is shown in Supplementary Figure S1, and all DEGs are listed in **Supplementary Table S1**  Click here for additional data file

Genes (23): CACNA1G, CYC1, EDAR, EPB41, FGFR1, HCK, IFNL1, ITGB6, LRRK2, NDUFA7, NKD1, NLGN4X, NOS1, OR4C46, PDGFC, PIK3CG, PSD3, PTGDR, SIN3A, SNRPD1, UBE2C, URAD, VAV3
Column: Data_Sheet_2.xlsx-Table_S9-Unnamed_134
Caption: of DEGs is shown in Supplementary Figure S1, and all DEGs are listed in **Supplementary Table S1**  Click here for additional data file

Genes (22): ASAP3, CACNA1I, CDC26, CLDN9, COX11, CXCL8, FGF14, FZD10, GABBR1, H2AC4, IL24, IRS4, MYLK2, NDUFA8, NDUFB3, OR4C6, PARD3, PIK3R1, PIP5K1A, POLE4, SOCS4, VCL
Column: Data_Sheet_2.xlsx-Table_S9-Unnamed_135
Caption: of DEGs is shown in Supplementary Figure S1, and all DEGs are listed in **Supplementary Table S1**  Click here for additional data file

Genes (19): ADRA1D, ATF4, CACNA1F, CLCA2, CNTF, COX15, FGF17, FZD5, HERC3, HSPA6, ITGB7, NDUFB1, PIK3CA, PIK3R1, RAC2, RRM1, SH2D1A, SHC3, UQCR11
Column: Data_Sheet_2.xlsx-Table_S9-Unnamed_136
Caption: of DEGs is shown in Supplementary Figure S1, and all DEGs are listed in **Supplementary Table S1**  Click here for additional data file

Genes (18): ADRA1B, BIRC6, CACNA1S, CNTFR, DLG4, FGF16, H2AC6, NDUFA6, NKD2, OR4S2, PIK3CB, PIK3R2, PIP5K1B, POLR3D, RAB5C, TAB1, VEGFA, WASL
Column: Data_Sheet_2.xlsx-Table_S9-Unnamed_137
Caption: of DEGs is shown in Supplementary Figure S1, and all DEGs are listed in **Supplementary Table S1**  Click here for additional data file

Genes (17): ADCY4, ADRA1A, CALML6, DAB2, ERCC8, FGF10, FOS, H2AC16, ITGAV, NDUFV3, OR6B2, PIM1, RASGRP2, RRM2, TBPL2, TCF7L1, VEGFC
Column: Data_Sheet_2.xlsx-Table_S9-Unnamed_138
Caption: of DEGs is shown in Supplementary Figure S1, and all DEGs are listed in **Supplementary Table S1**  Click here for additional data file

Genes (16): CUL2, GHR, H2AC14, IFNL2, ITGB1, ITGB8, MAP2K1, MID1, NDUFB2, NT5C3A, OR5D18, RUVBL1, SMURF2, TAOK2, TNFSF13B, TNNC1
Column: Data_Sheet_2.xlsx-Table_S9-Unnamed_139
Caption: of DEGs is shown in Supplementary Figure S1, and all DEGs are listed in **Supplementary Table S1**  Click here for additional data file

Genes (16): ADCY4, COX6B2, EP300, FSHB, GRB2, H2BC1, HRAS, ITGAX, OR5L1, PDE8B, PDGFC, PIK3CD, PLCD4, PPARD, RPS6KA6, VEGFB
Column: Data_Sheet_2.xlsx-Table_S9-Unnamed_140
Caption: of DEGs is shown in Supplementary Figure S1, and all DEGs are listed in **Supplementary Table S1**  Click here for additional data file

Genes (16): CCR3, CHMP3, COX4I2, FGF11, H2AC15, ITPR1, LIF, LPAR3, OR5D14, P2RX2, POLR3GL, PPP3CB, PPP3R2, PXN, VAV2, VEGFA
Column: Data_Sheet_2.xlsx-Table_S9-Unnamed_141
Caption: of DEGs is shown in Supplementary Figure S1, and all DEGs are listed in **Supplementary Table S1**  Click here for additional data file

Genes (15): CACNG8, CCR4, FGF12, GH1, GHRHR, IL1B, ITGB2, ITPKA, NDUFA10, NT5E, OR8U1, PAK5, TP53, VEGFC, VPS37A
Column: Data_Sheet_2.xlsx-Table_S9-Unnamed_142
Caption: of DEGs is shown in Supplementary Figure S1, and all DEGs are listed in **Supplementary Table S1**  Click here for additional data file

Genes (15): ADORA2A, CCND1, CXCR6, EGFR, FGF20, GH2, NDUFAB1, NPR2, OR6C6, PPP3CA, PPP5C, PTAFR, SNCA, VEGFB, WNT10A
Column: Data_Sheet_2.xlsx-Table_S9-Unnamed_143
Caption: of DEGs is shown in Supplementary Figure S1, and all DEGs are listed in **Supplementary Table S1**  Click here for additional data file

Genes (15): CCR5, CCR9, FGF13, GHSR, IFNW1, IL2RG, ITPKB, MAPT, NDUFA9, NPR1, OR4B1, PDGFA, PFN4, PPP2R5A, PPP3CC
Column: Data_Sheet_2.xlsx-Table_S9-Unnamed_144
Caption: of DEGs is shown in Supplementary Figure S1, and all DEGs are listed in **Supplementary Table S1**  Click here for additional data file

Genes (15): BCL2, CACNG6, EGFR, GNA12, LIFR, MLNR, NDUFA7, NDUFB10, NGFR, OR4X2, PDE10A, PPP2R5E, PRKCZ, VPS37B, WNT4
Column: Data_Sheet_2.xlsx-Table_S9-Unnamed_145
Caption: of DEGs is shown in Supplementary Figure S1, and all DEGs are listed in **Supplementary Table S1**  Click here for additional data file

Genes (15): ADORA2B, CCR6, ENTPD6, IL22RA2, IL2RB, LHB, NDUFA8, NDUFS8, OR8D4, PDGFB, PDGFC, PPP2R5D, PPP3R1, SMAD3, TSLP
Column: Data_Sheet_2.xlsx-Table_S9-Unnamed_146
Caption: of DEGs is shown in Supplementary Figure S1, and all DEGs are listed in **Supplementary Table S1**  Click here for additional data file

Genes (15): CACNG7, CBLB, CCR7, DNAH3, ENTPD2, ETS1, FSHR, IL4, ITPR1, NDUFC1, OR4X1, PDGFA, PDGFRA, PPP2R5C, VCL
Column: Data_Sheet_2.xlsx-Table_S9-Unnamed_147
Caption: of DEGs is shown in Supplementary Figure S1, and all DEGs are listed in **Supplementary Table S1**  Click here for additional data file

Genes (15): ACVRL1, ARHGAP5, CBL, CCR8, ENTPD5, GNA13, GNAL, IL4R, ITPR2, LHCGR, MAP2K4, NDUFC2, PPP2R5B, SMAD4, UQCR11
Column: Data_Sheet_2.xlsx-Table_S9-Unnamed_148
Caption: of DEGs is shown in Supplementary Figure S1, and all DEGs are listed in **Supplementary Table S1**  Click here for additional data file

Genes (15): ATF2, BCAR1, CHRM1, ENTPD3, FZD2, GH1, GRB2, HTR4, NDUFA6, NDUFS1, OR6C65, PDGFB, PSD, SMAD2, SPRY3
Column: Data_Sheet_2.xlsx-Table_S9-Unnamed_149
Caption: of DEGs is shown in Supplementary Figure S1, and all DEGs are listed in **Supplementary Table S1**  Click here for additional data file

Genes (15): CCL4L1, CHRM2, GH2, IL5, MAPK3, NDUFV2, NDUFV3, NEDD4, NUDT5, OR6C68, PAK1, PDGFRB, RUNX1, SFRP5, SPHK2
Column: Data_Sheet_2.xlsx-Table_S9-Unnamed_150
Caption: of DEGs is shown in Supplementary Figure S1, and all DEGs are listed in **Supplementary Table S1**  Click here for additional data file

Genes (14): ACVR2B, ADORA3, CXCL16, CYFIP1, EGF, ENTPD1, HTR5A, IKBKG, JMJD7-PLA2G4B, NDUFB6, OR8B4, PIK3CG, SFRP4, VEGFD
Column: Data_Sheet_2.xlsx-Table_S9-Unnamed_151
Caption: of DEGs is shown in Supplementary Figure S1, and all DEGs are listed in **Supplementary Table S1**  Click here for additional data file

Genes (14): CHRM4, COX6B2, CRK, GRIN3A, HRAS, HTR6, MAP4K3, NDUFS4, OR52E2, PARD6G, PDGFRA, PFAS, RAC1, SOCS7
Column: Data_Sheet_2.xlsx-Table_S9-Unnamed_152
Caption: of DEGs is shown in Supplementary Figure S1, and all DEGs are listed in **Supplementary Table S1**  Click here for additional data file

Genes (14): ACVR2A, CHRM3, COX4I2, CRKL, HRH1, HTR7, IL5RA, NDUFB7, NT5C1B, OR52J3, PLA2G6, SH3KBP1, SOS1, WNT1
Column: Data_Sheet_2.xlsx-Table_S9-Unnamed_153
Caption: of DEGs is shown in Supplementary Figure S1, and all DEGs are listed in **Supplementary Table S1**  Click here for additional data file

Genes (13): ACVR1B, APRT, CCND2, GPX1, GRIN3B, HTR2A, ITGB8, MAPK1, NDUFV1, OR5D16, PIK3R1, PLA2G2E, RUNX1T1
Column: Data_Sheet_2.xlsx-Table_S9-Unnamed_154
Caption: of DEGs is shown in Supplementary Figure S1, and all DEGs are listed in **Supplementary Table S1**  Click here for additional data file

Genes (14): ACVR1, ARFGAP2, CDC42, HTR2C, IKBKG, IL6, MAS1, NDUFB8, OR4K1, PLA2G10, PRPS1L1, RDX, TBP, WNT7A
Column: Data_Sheet_2.xlsx-Table_S9-Unnamed_155
Caption: of DEGs is shown in Supplementary Figure S1, and all DEGs are listed in **Supplementary Table S1**  Click here for additional data file

Genes (14): ACTN2, AP2S1, CBLB, F2, HRAS, HTR2B, MAP4K4, NDUFS6, OR4D6, PIK3R2, PPAT, PXN, RAB5B, VEGFD
Column: Data_Sheet_2.xlsx-Table_S9-Unnamed_156
Caption: of DEGs is shown in Supplementary Figure S1, and all DEGs are listed in **Supplementary Table S1**  Click here for additional data file

Genes (13): AP2M1, CCND3, CYFIP2, F2R, GSK3B, NDUFB9, NME7, OR5A1, P2RX6, RAB4A, RPS6KA5, TNFRSF13B, WNT7B
Column: Data_Sheet_2.xlsx-Table_S9-Unnamed_157
Caption: of DEGs is shown in Supplementary Figure S1, and all DEGs are listed in **Supplementary Table S1**  Click here for additional data file

Genes (13): ACTN3, BRAF, CBL, CCR1, CREB3L2, EHD4, GCGR, IL25, NDUFS5, NT5C, OR5D13, PAK5, SLC8A2
Column: Data_Sheet_2.xlsx-Table_S9-Unnamed_158
Caption: of DEGs is shown in Supplementary Figure S1, and all DEGs are listed in **Supplementary Table S1**  Click here for additional data file

Genes (13): ALLC, AVPR1A, CRHR2, GSK3A, IKBKB, NDUFS2, NDUFS8, OR5A2, PDGFA, RAB5A, SOS2, TNFSF15, WNT8A
Column: Data_Sheet_2.xlsx-Table_S9-Unnamed_159
Caption: of DEGs is shown in Supplementary Figure S1, and all DEGs are listed in **Supplementary Table S1**  Click here for additional data file

Genes (12): AP2S1, AVPR1B, EPO, FGF22, NDUFB10, OR2A4, P2RY10, PAK3, PLA2G4B, POLR1H, PPP3CB, XCL2
Column: Data_Sheet_2.xlsx-Table_S9-Unnamed_160
Caption: of DEGs is shown in Supplementary Figure S1, and all DEGs are listed in **Supplementary Table S1**  Click here for additional data file

Genes (12): EHD2, GLRA2, HRH2, IL9R, ITK, MAP3K11, NDUFB4, NDUFC1, OR52K2, PDGFB, PRKCB, WNT8B
Column: Data_Sheet_2.xlsx-Table_S9-Unnamed_161
Caption: of DEGs is shown in Supplementary Figure S1, and all DEGs are listed in **Supplementary Table S1**  Click here for additional data file

Genes (12): ADRA1D, CACNA2D2, CCL1, CXCL1, IL2RA, NDUFC2, NDUFS3, OR4D11, OXTR, PDGFRA, RAF1, WNT2
Column: Data_Sheet_2.xlsx-Table_S9-Unnamed_162
Caption: of DEGs is shown in Supplementary Figure S1, and all DEGs are listed in **Supplementary Table S1**  Click here for additional data file

Genes (12): ADRA1B, CTNNA2, CXCL13, EHD3, GLRA1, IL1A, NDUFV2, OR52M1, PPP3CA, PRKCA, TMSB4X, TNF
Column: Data_Sheet_2.xlsx-Table_S9-Unnamed_163
Caption: of DEGs is shown in Supplementary Figure S1, and all DEGs are listed in **Supplementary Table S1**  Click here for additional data file

Genes (12): ADRA1A, AP2M1, APP, BCAR1, CXCR5, FGF23, GLP1R, GNG12, NDUFS1, OR2A5, PLA2G2F, SHC1
Column: Data_Sheet_2.xlsx-Table_S9-Unnamed_164
Caption: of DEGs is shown in Supplementary Figure S1, and all DEGs are listed in **Supplementary Table S1**  Click here for additional data file

Genes (12): DAXX, GLP2R, GRPR, IFNA5, NDUFB5, NDUFS4, OR8K5, PAK1, PAK2, ROCK2, SNF8, WNT3
Column: Data_Sheet_2.xlsx-Table_S9-Unnamed_165
Caption: of DEGs is shown in Supplementary Figure S1, and all DEGs are listed in **Supplementary Table S1**  Click here for additional data file

Genes (12): AKT3, CD38, CDK5, CRHR1, CRK, IFNA4, MYL9, NDUFB6, OR6B3, RAP1A, RASSF5, SRC
Column: Data_Sheet_2.xlsx-Table_S9-Unnamed_166
Caption: of DEGs is shown in Supplementary Figure S1, and all DEGs are listed in **Supplementary Table S1**  Click here for additional data file

Genes (12): EZR, FAS, GADD45G, GPR50, IFNA2, NDUFV1, OR51A7, PIK3R3, PPP3CB, RHOA, VPS4B, WNT5A
Column: Data_Sheet_2.xlsx-Table_S9-Unnamed_167
Caption: of DEGs is shown in Supplementary Figure S1, and all DEGs are listed in **Supplementary Table S1**  Click here for additional data file

Genes (12): CRKL, CYC1, FGF20, NDUFB7, OR51T1, P2RX4, PRKCG, PTAFR, RAP1B, STAM2, TNFRSF6B, WNT6
Column: Data_Sheet_2.xlsx-Table_S9-Unnamed_168
Caption: of DEGs is shown in Supplementary Figure S1, and all DEGs are listed in **Supplementary Table S1**  Click here for additional data file

Genes (11): CDC42, CHMP2A, CTNNB1, IFNA1, MYL11, NDUFS6, OR51A4, P2RX5, PPP3CA, RELB, TIAM2
Column: Data_Sheet_2.xlsx-Table_S9-Unnamed_169
Caption: of DEGs is shown in Supplementary Figure S1, and all DEGs are listed in **Supplementary Table S1**  Click here for additional data file

Genes (12): ACTN2, CACNA1H, CALML6, CCNA1, CXCR2, ERBB2, GIT1, MAPKAPK5, NDUFB8, OR51A2, P2RX1, PF4
Column: Data_Sheet_2.xlsx-Table_S9-Unnamed_170
Caption: of DEGs is shown in Supplementary Figure S1, and all DEGs are listed in **Supplementary Table S1**  Click here for additional data file

Genes (10): ACTN3, CACNA1G, CXCR1, FGF18, GLRB, GRK6, MAPK12, NDUFS5, OR8A1, RAC2
Column: Data_Sheet_2.xlsx-Table_S9-Unnamed_171
Caption: of DEGs is shown in Supplementary Figure S1, and all DEGs are listed in **Supplementary Table S1**  Click here for additional data file

Genes (11): CACNA1I, CXCL2, IL9, NDUFB9, OR51L1, P2RX3, RABEP1, RAC3, RELA, SOS2, STK4
Column: Data_Sheet_2.xlsx-Table_S9-Unnamed_172
Caption: of DEGs is shown in Supplementary Figure S1, and all DEGs are listed in **Supplementary Table S1**  Click here for additional data file

Genes (10): CCL28, CXCL3, CYSLTR2, GNA12, KDR, OR5AS1, PAK3, PPARG, STK36, VPS45
Column: Data_Sheet_2.xlsx-Table_S9-Unnamed_173
Caption: of DEGs is shown in Supplementary Figure S1, and all DEGs are listed in **Supplementary Table S1**  Click here for additional data file

Paper: PMC6799077 (part 5 of 6)
